Paper: PMC11270693
Gene lists read by software from the paper's tables and supplementary files (Rummagene). Names were converted to human gene symbols, whatever the organism studied; row order is not kept.

Column: ao4c03734_si_001.pdf-0-Unnamed_0
Genes (11): C6 SUPT20H C2 C12orf57 BBS9 C4A C9 C5 C7 PLAC8 C3
